Source: Rummagene, which extracts columns of genes from supplementary tables. Genes are given as human symbols even where the study used another organism, and not in the table's order.

Genes (7): APOC1, SFTPC, HOPX, APOE, GAPDH, AQP5, SFTPD
Column: ADVS-9999-e77093-s001.docx-5-Unnamed_0; ADVS-13-e77093-s001.docx-5-Unnamed_0

Paper: PMC13460282
